Paper: PMC10689239
Gene lists read by software from the paper's tables and supplementary files (Rummagene). Names were converted to human gene symbols, whatever the organism studied; row order is not kept.

Column: 41593_2023_1469_MOESM2_ESM.xlsx-SupplTable4_gene-modules-K-channels
Caption: of adult mice, a region we previously found to be particularly sensitive to dissociation stress**1**  Supplementary Table 1: scRNA-seq samples and experimental metadata. Supplementary Table 2: Cluster-wise gene expression enrichment for neuronal types. Supplementary Table 3: Region-wise correlation of neuronal types to AMBA volumetric gene expression (http://help.brain-map.org/display/mousebrain/API). Supplementary Table 4: List of genes used for analysis of learning-related gene modules. Supplementary Table 5: Differentially expressed genes between 2 h and recall timepoints, per neuron class (GABA and GLUT), and associated GO terms using DAVID biological processes 5
Genes (57): KCNA3, KCNG3, KCNH2, KCNA7, KCNH3, KCNA2, KCND3, KCNV2, KCNE1, SCN1A, KCNAB1, KCNQ1, KCNA5, KCNN4, KCNH1, KCNH7, KCNS2, KCNB1, KCNAB3, KCND2, KCNA4, KCNQ3, KCNMA1, KCNF1, KCNC2, KCNH5, KCNC3, KCNC4, KCNQ4, KCNB2, KCNA10, KCNE3, SCN1B, KCNJ1, KCND1, KCNJ11, KCNQ5, KCNC1, KCNA1, KCNH4, KCNG1, KCNH6, KCNQ2, KCNJ2, SCN8A, KCNS3, KCNH8, KCNIP2, KCNS1, KCNG4, KCNE4, KCNE2, KCNJ5, KCNA6, KCNG2, KCNV1, KCNAB2

Column: 41593_2023_1469_MOESM2_ESM.xlsx-SupplTable4_gene-modules-Ca-channels
Genes (26): CACNB4, CACNG8, CACNA1A, CACNB2, CACNG1, CACNA2D2, CACNA1I, CACNG5, CACNA1C, CACNG2, CACNB3, CACNG3, CACNA2D4, CACNB1, CACNG7, CACNA1S, CACNA1D, CACNG6, CACNG4, CACNA1G, CACNA2D3, CACNA1E, CACNA1H, CACNA1B, CACNA2D1, CACNA1F
